Paper: PMC2784748
Source: Rummagene, which extracts columns of genes from supplementary tables. Genes are given as human symbols even where the study used another organism, and not in the table's order.

Column: 1471-2121-10-82.nxml--Gene_name
Caption: Sam68 protein is expressed at high levels in the nuclei of prostate cancer cells [**1**]  Identities of Sam68-interacting proteinsKHDRBS1HNRNPA1HNRNPA2B1RBMXHNRNPL
Genes (5): HNRNPA1 KHDRBS1 HNRNPA2B1 RBMX HNRNPL
